Paper: PMC6058254
Source: Rummagene, which extracts columns of genes from supplementary tables. Genes are given as human symbols even where the study used another organism, and not in the table's order.

Column: fphys-09-00942.nxml--Gene_name
Caption: Table **1**  Semi-quantitative Real-Time PCR primersGAPDHscleraxisALPBSPOPNOCNRUNX2Periostin
Genes (5): BGLAP, GAPDH, IBSP, RUNX2, SPP1
